Source: Rummagene, which extracts columns of genes from supplementary tables. Genes are given as human symbols even where the study used another organism, and not in the table's order.

Genes (8): CD19, TBX21, CD14, CD4, CD8A, CD38, TNFRSF9, IL13
Column: main.nxml--Marker
Caption: HCC patients (Table 1, patients 4, 6, 19, 32, 34, 35, and 36, and **Table 4**)  Cell Surface and Intracellular Staining Panel 4CD3CD4CD8CD19CD14CD137CD278 (ICOS)CD38PD1IFN-γIL13Granzyme BT-betGATA-3RORγt

Paper: PMC6957799
